Gene lists read by software from the paper's tables and supplementary files (Rummagene). Names were converted to human gene symbols, whatever the organism studied; row order is not kept.

Genes (6): IL1B, PTGS2, CCL2, IL2, CXCL8, MMP9
Column: ECAM2022-3699146.nxml--Names
Caption: see whether there was a link between these active components and AS or inflammation (**Table 3**)  Analysis on the relationship between key targets and ASIL1BPTGS2CXCL8MMP9CCL2c-MYCIL2

Paper: PMC9578855
